Paper: PMC12589557
Source: Rummagene, which extracts columns of genes from supplementary tables. Genes are given as human symbols even where the study used another organism, and not in the table's order.

Column: 41467_2025_64665_MOESM6_ESM.xlsx-human_qPCR_primers-Gene_name
Genes (62): ACHE, ADCY5, ADRA2A, ADRA2C, ARID1A, ATP2A3, AURKB, BRD9, BUB1, BUB1B, C3, CACNA1C, CD44, CHRNA4, COL12A1, COL15A1, COL1A1, COL1A2, COL3A1, COL4A1, COL6A1, COMP, CREB3L1, DNA2, EXO1, FEN1, FN1, FOS, GNG2, HMGB1, ITGA10, ITGA8, ITPR2, KCNN4, KCNQ2, LAMA3, LIG1, MCM4, MCM5, MCM6, MCM7, MNX1, MSH2, NTNG2, NTSR1, PBRM1, PCNA, POLD1, POLE, POPDC1, RFC2, RFC4, RFC5, RNF4, S100A4, SHISA2, SLC9A3, SMARCE1, TDP1, TNXB, TOPORS, UNG

Column: 41467_2025_64665_MOESM9_ESM.xlsx-p-_and_n-_values_Fig_1_2_3_8_9-Unnamed_13
Genes (5): ARID1A, BRD9, PBRM1, SMARCB1, SMARCE1

Column: 41467_2025_64665_MOESM9_ESM.xlsx-p-values_Supp_Fig_2_3-Unnamed_2
Genes (25): AURKB, BUB1, BUB1B, DNA2, EXO1, FEN1, HMGB1, KCNQ2, LIG1, MCM4, MCM5, MCM6, MNX1, MSH2, NTNG2, NTSR1, PCNA, POLD1, POLE, RFC2, RFC4, RFC5, SHISA2, TDP1, UNG

Column: 41467_2025_64665_MOESM9_ESM.xlsx-p-values_Supp_Fig_2_3-Unnamed_6
Genes (29): ACHE, ADCY5, ADRA2A, ADRA2C, ATP2A3, C3, CACNA1C, CD44, CHRNA4, COL12A1, COL15A1, COL1A1, COL3A1, COL4A1, COL6A1, COMP, CREB3L1, FN1, FOS, GNG2, ITGA10, ITGA8, ITPR2, KCNN4, LAMA3, POPDC1, S100A4, SLC9A3, TNXB

Column: 41467_2025_64665_MOESM9_ESM.xlsx-Supp_Fig_3J_SYO-1_raw_data-Unnamed_17; 41467_2025_64665_MOESM9_ESM.xlsx-Sup_Fig_3J_HS-SY-II_raw_data-Unnamed_27
Genes (8): ACTB, BUB1B, DNA2, EXO1, HMGB1, MCM7, PCNA, RFC5

Column: 41467_2025_64665_MOESM9_ESM.xlsx-Supp_Fig_3J_SYO-1_raw_data-Unnamed_22; 41467_2025_64665_MOESM9_ESM.xlsx-Sup_Fig_3J_HS-SY-II_raw_data-Unnamed_17
Genes (7): ACTB, AURKB, FEN1, MCM6, POLD1, POLE, UNG

Column: 41467_2025_64665_MOESM9_ESM.xlsx-Supp_Fig_3J_SYO-1_raw_data-Unnamed_32; 41467_2025_64665_MOESM9_ESM.xlsx-Sup_Fig_3J_HS-SY-II_raw_data-Unnamed_12
Genes (7): ACTB, LIG1, MCM4, MCM5, RFC2, RFC4, TDP1

Column: 41467_2025_64665_MOESM9_ESM.xlsx-Supp_Fig_3L_SYO-1_raw_data-Unnamed_3; 41467_2025_64665_MOESM9_ESM.xlsx-Sup_Fig_3L_HS-SY-II_raw_data-Unnamed_18
Genes (7): ACTB, C3, COMP, ITGA8, LAMA3, POPDC1, TNXB

Column: 41467_2025_64665_MOESM9_ESM.xlsx-Supp_Fig_3L_SYO-1_raw_data-Unnamed_8; 41467_2025_64665_MOESM9_ESM.xlsx-Sup_Fig_3L_HS-SY-II_raw_data-Unnamed_13
Genes (7): ACHE, ACTB, ADCY5, ADRA2A, ADRA2C, ATP2A3, ITGA10

Column: 41467_2025_64665_MOESM9_ESM.xlsx-Supp_Fig_3L_SYO-1_raw_data-Unnamed_13; 41467_2025_64665_MOESM9_ESM.xlsx-Sup_Fig_3L_HS-SY-II_raw_data-Unnamed_8
Genes (8): ACTB, CACNA1C, CHRNA4, COL12A1, COL15A1, COL4A1, FOS, KCNN4

Column: 41467_2025_64665_MOESM9_ESM.xlsx-Supp_Fig_3L_SYO-1_raw_data-Unnamed_18; 41467_2025_64665_MOESM9_ESM.xlsx-Sup_Fig_3L_HS-SY-II_raw_data-Unnamed_3
Genes (8): ACTB, COL1A2, COL3A1, COL6A1, CREB3L1, GNG2, ITPR2, SLC9A3

Column: 41467_2025_64665_MOESM9_ESM.xlsx-Supp_Fig_3L_SYO-1_raw_data-Unnamed_24; 41467_2025_64665_MOESM9_ESM.xlsx-Sup_Fig_3L_HS-SY-II_raw_data-Unnamed_23
Genes (5): ACTB, CD44, COL1A1, FN1, S100A4
